Paper: PMC5062467 (part 2 of 2)
Source: Rummagene, which extracts columns of genes from supplementary tables. Genes are given as human symbols even where the study used another organism, and not in the table's order.

Column: ncomms13041-s3.xlsx-ESCA-Metabolic_Gene; ncomms13041-s3.xlsx-STAD-Metabolic_Gene
Caption: Supplementary Data 2Differential gene expression analysis of metabolic genes between 20 different types of cancer and corresponding normal samples
Genes (1422): ST3GAL3 MVK NDST2 SCD MAN1A2 TPH2 BPNT1 HACD3 PGLS PFKP MDH2 DAO NEU4 EXTL1 B3GNT5 ADSS2 P4HA1 GALNT4 PRDX1 ATP5F1D OXCT1 PIGT GPX3 NDUFB1 SLC5A6 GALNT3 SMOX LDHB SLC46A1 CYC1 ATP5F1C RDH13 G6PC3 CEPT1 DAD1 PIP5K1C ATP6V1A ENPP3 TECR NDST3 SLC22A4 HDC SGPP1 CTH ALOX5 SLC13A2 TPH1 ALDH6A1 HLCS HIBADH ALG2 CDO1 SLC27A2 HS3ST6 ETFB DGKZ ITPA PLA2G12A PTS GALNT7 SUCLG2 PIGQ COQ2 PDE4C ACADM HEXB CYP11B2 MAT1A AQP8 SLC5A3 ALOX12B AGPAT4 GSR SLC2A7 ST6GAL1 LIPC SLC37A4 PGD PYGL DNMT3B PDE6G GALNT11 ST8SIA5 LSS DBT SLC4A5 PLCB4 PTEN B3GAT3 ATP5MC3 CSAD SLC1A6 INPP1 TKTL1 CHST1 ABCB4 NMNAT2 NDUFV1 GCH1 SLC16A8 CYP11A1 SLC4A1 UXS1 ALG6 TK1 AHCYL2 SLC22A2 ATP2B3 PDE10A COQ6 GAPDH FADS6 AMPD1 AK2 ACAD8 PANK3 SLC18A3 QPRT TYR MCAT FADS2 SLC2A3 SLC25A1 GSTZ1 GYS1 PRODH2 PLCE1 FTH1 MGAM NADSYN1 A4GALT PKLR SLC25A11 NDUFA8 GALK2 PRPS1L1 XYLB PAFAH1B2 ACAT1 FPGS BCO1 ACO2 HMGCR SLC25A4 ALDH4A1 PGM3 RRM1 SLC19A3 SUOX ALDH1A1 FTCD GLUD2 PTGS2 CA5A PDE1C DOLPP1 SLC35D1 SLC6A8 GATM RRM2 PIP5K1B GALNT1 FECH PLCL1 PLA2G6 SLCO1A2 SLC38A3 BLVRA SLC4A3 AMPD3 CYP2A6 ENTPD5 ARSB CANT1 AMY2A HACD1 HS6ST1 ETNPPL SLC22A3 CHST12 NDUFA6 AMY2B SLC6A2 BCAT2 COX6C PLA2G7 B3GNT4 MAN1A1 P4HA2 PLA2G4A GCNT4 DPM2 PGM2 ACSM1 PFAS TST MAN2B1 ALDH3A1 EPX SLC17A7 UQCRB ALAS2 PHOSPHO1 IMPDH2 ADA PLD2 ATP6V0B ATP6V1E2 STS PLPP2 PFKFB3 SPR PLA2G3 PDHA2 B3GALT5 AADAT PLOD2 SLC34A3 UGP2 MTR GYS2 ATP6V1G3 MAN1B1 SLC12A7 COXFA4 GPT ACADS SLC20A2 PRODH FBP2 MGAT2 B4GALNT1 PIGM SLC9A3 ATP1B2 ATP1A1 SLC3A2 LIPG NMNAT1 CYP4F2 LRAT CYP1A1 COX6A2 G6PD SLC43A2 UQCRC2 LIPF CYP46A1 IMPA1 ADCY8 UST CHST13 ATP6V0D2 ATP6V0A2 PAPSS2 PLA2G2D CKMT2 SLC1A1 SLC19A1 PAFAH2 RPN2 DGKI PCK1 PPAT AGXT2 NDUFS6 SLC22A5 CA6 CYP4A11 G6PC1 LCAT SLC25A20 GFPT2 PANK1 SLC2A8 PIGH COX7B PTDSS1 ATP6V0C BCAT1 ST6GALNAC2 SLC24A3 NNMT CSGALNACT1 AGL UROD PFKFB1 TECRL AMD1 ALPL HSD17B2 CPT1A SLC25A2 GMPR PC DHFR SYNJ2 HMOX1 GALNT2 NDUFA9 CYP2C8 CYP51A1 PGAM1 PXDNL CSGALNACT2 SLCO2A1 SOD2 PIK3R1 PAFAH1B3 ATP4A ALOX15B PFKFB2 GALK1 ALAD NPR1 GART TDG CAT MAOB PLCH2 NEU1 RDH10 PDE6B GRHPR ATP1B4 ATP5PB PLCB1 SLC2A2 COX7C SLC2A10 SLC26A1 GALNS ISYNA1 VNN2 B3GAT1 ADCY7 TH ST3GAL5 TM7SF2 TPO ST6GALNAC6 OGDH GK ADCY10 AKR7A2 COX4I2 TET1 NUDT9 SDR16C5 GANC SPCS3 PDE7B CKB COX6B1 GALE ACAD9 PDE8A BCKDHA CBS TXNRD2 GLO1 HACD4 SLC12A2 CYP19A1 SLC12A1 PMM1 CBR1 SULT1E1 DUOX2 DGKB ACSL3 IDS TPK1 GLB1 SLC29A1 SLC4A9 UCK1 ESD CHSY1 ALOX12 HPGDS NT5C2 ATP10A HAS2 FLAD1 GAD1 FH HS2ST1 SYNJ1 SLC13A5 MCCC2 CPS1 ALDH1A2 PYCR2 SLC5A10 UPP2 SHMT1 CHAT CHIT1 IREB2 GLS EBP CRLS1 PLCZ1 MPST RDH16 GGT1 PCCB SLC17A6 ALDH1B1 CA1 GCLM GCNT1 GYG1 ACY1 HAAO INPP5B PFKL IPMK ATP6V1E1 ATP1A2 ATP6V1H SLC13A4 NNT ATP1A4 GUCY2C SLC6A11 PLA2G2A SMS PTGDS AQP9 PRPS1 DGKG ST3GAL4 SLC38A4 PPCS B4GALT2 SGSH SLC14A1 ACP2 SLC6A9 AKR1A1 DLST FCSK CA7 DLAT TALDO1 CYP4F12 SLC7A5 COX8C INPP5D SLC27A3 NDUFB9 GALNT13 GPX1 IDI2 HSD17B1 QTGAL PHYH ENTPD3 MMUT SLC8A1 GOT1 SLC5A2 NDUFA5 MLYCD COX7A2L ACOX2 PTDSS2 GLUL ENGASE HK2 SLC38A2 UCP1 SLC29A3 HS3ST1 SLC10A2 GUCY1A1 SLC28A1 IMPA2 SLC7A8 DHCR24 PPA1 DHODH ADSL UGT2B4 NANS INMT PDE7A NDUFA10 FUT8 SLC7A1 FUCA2 GUCY1A2 CYP21A2 NME3 PGS1 SDHC SLC34A1 PIP5K1A ACSL4 UQCR10 MGAT4A CHST7 HAGHL ATP5MG COMT ME2 PNLIPRP2 SLC35A3 PIK3C2B PDE4D PTGR3 NDUFA1 SLC26A9 IDI1 PIGV AGXT HAS3 ALG3 DOT1L NAGLU PEMT MGLL ADK B4GALT5 PISD ACP1 MAN2A2 PLCD1 ADH1B SHMT2 GALNT15 DNMT1 PXDN QDPR ACOT2 GNPNAT1 RPIA DCK HS3ST3A1 AK3 PLA2G1B FUT1 SUCLA2 ECHS1 IDH3A SLC13A1 AGPAT1 NDUFS8 UGT2B7 SLC3A1 ATP5PF MGAT1 PDE9A SLC2A12 SDHA PIGF PNPO PCYT1B NDUFS2 PAPSS1 NDUFAB1 SUCLG1 NME7 SLC35B4 GPAT4 SRD5A2 CYP2E1 PHGDH LTC4S SLC25A19 CPOX HAL SLC6A14 SLC2A6 UGDH PLPBP PIK3R5 SUV39H2 XDH ASL HSD3B7 GNPDA1 SLC6A4 FDFT1 GFPT1 FOLR1 SLC7A3 GALNT9 PIGB INPP4A ALDH1A3 ARSA CA4 PCCA GSTM1 SORD NDUFS5 TRDMT1 NDUFB2 PGGHG AGA SLC29A2 SOD3 SCLY NDST1 PIGZ PDE6C SLC2A5 SLC5A8 PYGM SLC4A8 KYAT1 PLCD3 CHST5 COX4I1 GCDH HSD17B12 GYG2 CRAT SMPD3 ELOVL1 LDHC NDST4 RDH8 PDE1B AOX1 HSD17B7 GALNT8 CA8 HSD17B3 HK3 SLC35D2 DCXR SLC7A10 PDE11A SLC35C1 CPT2 CA12 ST3GAL6 COX6A1 CHKA PIK3CG PYCR1 SULT2B1 PLCB2 RPN1 HCCS PIK3C2A DCTD HSD17B4 SLC26A2 SLC16A1 PDE6A ADH5 LPL ETNK1 DBH ATP8A1 NAGK ECHDC2 FUT3 ATP2B1 AGPAT5 SDHB TREH ACOX3 SULT1A2 HAO2 HMGCS1 CKM CAD ATP1B1 TBXAS1 STARD3 ALPI HAGH MTMR3 SLC25A16 SLCO1B3 PDE1A NME4 PIK3C2G NADK LDHAL6B SLC26A8 KYNU HADHB SLC10A1 UPP1 PIGP PIK3CD ADCY9 DLD P4HB GUSB RDH5 NMNAT3 SPTLC1 ASMT PLOD1 PPA2 OXCT2 ACAA1 CHPT1 DUOX1 CYP2A13 AUH ACAT2 SCD5 ALAS1 HACD2 PTGES SLC16A2 PIGS GNE SLC27A4 NPR2 UPB1 CERT1 CHDH COX7B2 ELOVL4 ATP2B4 SLC26A4 NDUFV2 NDUFS3 SLC24A2 GCSH SLC25A12 PLA2G2F UQCRQ SLC25A21 PDHB OAT DPYS GPT2 GLUD1 NT5C PNLIPRP1 PGK1 CYP3A43 ATP5MC1 CKMT1B SLC26A7 PDE2A SLC27A5 GPX2 A4GNT DNMT3L TXNRD1 PGAP1 SLCO4A1 UCP3 AHCYL1 ATP5F1A CHPF SLC1A4 ATIC BLVRB GPX7 DMGDH MAT2B CPT1B SLC2A11 TKTL2 AK5 CDS2 DPYD ENTPD4 SLC5A12 C1GALT1 AMT NAGA SLC2A4 CPT1C PYGB CYP1A2 GPD2 MTHFD1 SLC9A1 LDHA MTHFD2 AHCY SAT2 GMPS SLC35A1 PRDX2 KMT2C ENTPD1 GAMT ACYP2 GLRX2 BHMT B4GALT1 CH25H THTPA ATP6V0D1 PIGK SRM NSDHL PCYT1A GCK ALDOA MTHFR PIK3R3 HADHA RENBP PMVK MOXD1 AACS UAP1L1 CTPS2 SLC6A5 ST3GAL2 HK1 PI4K2A FUCA1 PDXK ATP6V1B1 MGST2 MDH1B PRPS2 ATP6V1D CDS1 RDH12 SLC34A2 ALDH1L1 ATP6V1C2 GMPR2 DNMT3A SLC5A9 SPTLC2 UGT2B28 ABCC1 DGKD MGST3 SLC6A6 NDUFB4 SLC4A2 NOS1 SLC4A10 TCIRG1 PIGG HPRT1 SLC2A13 ALPG ELOVL2 EXTL3 ABO HEXA RFK GALNT10 PMM2 SLC17A5 RHAG ELOVL5 MAN2A1 THNSL1 HS3ST2 HMGCL DCT DGAT1 SLC1A5 OTC UCP2 PANK2 ELOVL6 B4GALT3 HMBS SLC25A6 ABCC3 NDUFS1 CHST3 GNPDA2 MAN2C1 PAFAH1B1 B3GNT2 SLC28A3 PCYT2 PTGES2 TGDS CHST11 MOGAT1 FAH ASAH1 VNN1 PNLIP TDO2 HGD COASY HSD17B8 UAP1 PCBD1 DPAGT1 ALG1 ASNS ASPA SLC6A12 NDUFC1 PDE3B SLCO2B1 ALDH3B1 SLC7A7 ALG12 LPO SETD7 NDUFA11 ATP5F1B SEPHS1 ASS1 CYBRD1 MOGAT2 XYLT1 ELOVL7 ATP4B AGPAT2 PIGN CYP39A1 ST3GAL1 CYP7A1 PLCB3 PLD1 AK1 CYP3A7 GNS UMPS ATP1A3 PIGL TET3 HPD DGKE ADCY3 GLCE SETDB2 SLC25A22 UCK2 SULT1A1 ADH1C ALOX15 XYLT2 SLCO3A1 COX7A2 MAOA PIK3C3 SLC27A1 GAPDHS CA2 NME6 SLC12A3 CA9 ACMSD CMAS GGH CA14 ALDH3B2 GUCY2F HSD11B1 PLCG2 PIK3CA DDC HSD11B2 TKT GPAA1 ADCY2 COX5B SLC24A4 GK2 SLC28A2 SLC38A5 SLC9A8 ADSS1 PLPP1 CROT ABCA1 ADCY5 ACSL1 HS6ST3 PNPLA4 SLC25A3 ATP6V1F COMTD1 PIGW PRDX3 ATP6V1C1 ODC1 PDE6D ME1 COX7A1 CYP11B1 ETFDH CYP3A4 ACOX1 NDUFA3 FDPS PIGC BPGM SLC5A5 COX5A EXTL2 ATP6V1G1 ALDH9A1 CNDP1 CYP27A1 TPI1 ACADSB SLC25A14 INPP5A AKR1B1 ALDH2 CYP2C19 DUT SLC6A7 NDUFB10 SLC35A2 SLC5A11 HS3ST4 GALNT5 UGCG DTYMK PSPH PFKFB4 CA13 ITPKB ATP6V1B2 TAT CERK SLC24A1 ACSS2 SLC1A3 ELOVL3 SLC25A18 SLC7A6 LCT ENTPD6 PIPOX H6PD BHMT2 GLS2 ACSS1 GFUS NDUFB8 SLC7A9 SQLE MGAT5 IDH1 DGKQ NDUFA2 HIBCH COQ7 PLCD4 IDUA MTAP SLC9A7 GCNT2 SLC2A1 TYRP1 FADS1 SLC25A26 SPCS2 GLA AK7 HAS1 SUV39H1 SLCO1B1 PLA2G10 GPAM GCLC NT5M ADCY6 NOS3 PLPP3 GNMT SLC5A1 ATP6V1G2 CS GAD2 SDHD SLC17A4 SGPL1 ACY3 FOLR3 MCCC1 ENTPD2 PDHX B3GALT4 INPP4B CHST2 PIGX HNMT NDUFA7 SLC17A1 CLYBL DGUOK NUDT5 NEU2 GUCY1B1 PRDX6 G6PC2 CYP2C9 INPPL1 GPD1 B3GNT3 ADCY1 SC5D SLC9A5 APRT ALDH18A1 SLC26A11 IDH3B SLC38A1 PDE8B PSAT1 ADH6 CHKB KHK LALBA AKR1D1 GNPAT MGAT4B CHST6 SARDH PDE4B UQCRC1 GALC BTD AGPAT3 COX8A GCNT3 SLC23A2 ACOT8 SLC12A5 B3GNT8 SLC25A27 SLC4A4 DHCR7 PGM1 EHHADH SLCO1C1 CD38 SLC8A3 SLC6A1 ATP6V0A4 ST6GALNAC5 GLRX SLC18A1 ACYP1 CYP24A1 FTMT PANK4 ENO2 SLC13A3 SLC33A1 ENO1 TET2 CHSY3 HSD3B1 LGALS13 DDOST RHBG CLC AADAC ST6GALNAC1 ENPP1 MMAA PNMT GAA HAO1 HMGCLL1 ALDOB RBKS ACHE HCST PAH DPM3 PPCDC LDHD PDE3A HSD3B2 SLC17A8 SCP2 SLC7A11 PAICS UQCRFS1 AGPS OCRL SLC25A15 SPHK2 B3GAT2 NUDT2 SLC20A1 MAN1C1 UEVLD FUT9 AMPD2 NT5E PKM CYP1B1 SLC18A2 CDA MANSC1 ABCB11 GOT2 TMLHE IVD ARG1 MOGS GPX4 DPM1 SLC32A1 CHIA PTGIS GALT SOAT1 GALNT6 GGPS1 PIGA ITPKA PTGS1 SLC14A2 MCEE ADH7 B3GNT6 PDE6H GALNT14 SLC22A1 PGAM2 CYP17A1 SLC1A7 GUCY2D SLC1A2 ST8SIA1 GMDS AICDA SEPHS2 PDE5A ASRGL1 NDUFB5 DDO CA3 ATP1B3 SRD5A1 ALG8 GPI ME3 SLC12A4 ADH1A AMDHD2 ACO1 BDH1 BAAT GBA3 SLC16A3 ALDH7A1 CES2 ALDH5A1 PLA2G5 PFKM MDH1 ACACB SLC19A2 MGAT3 NDUFS4 MVD TUSC3 ACOT12 AOC3 ATP5F1E SLC16A7 SLC17A3 HS3ST5 DPYSL2 NDUFV3 MPI COX6B2 ABAT PYCR3 ACSL5 SLC25A13 SDS GSS SLC25A10 SOD1 PGK2 AMACR GPX6 B3GNT7 HKDC1 SLC9A2 SLC15A2 GMPPB ST6GALNAC3 B3GALNT1 ACLY AASS SLC9A4 NDUFB7 ENO3 RDH11 MIOX DGKH INPP5E MAT2A TK2 UROS HS3ST3B1 ATP5ME MPO HMOX2 GUK1 KMO PDHA1 HS6ST2 TYMS DPYSL3 DGKA NDUFB6 ENPP2 SLC6A13 PDE4A PLCXD2 ADCY4 CDIPT CHPF2 ABCC4 B3GALT6 EXT1 ARG2 SPCS1 GDA ADH4 ITPKC SLC35B2 BCKDHB SLC6A3 FADS3 UROC1 CYP4F3 PLCG1 SLC26A3 OPLAH BBOX1 NDUFS7 SLC36A1 IDH2 SLC43A1 PLCH1 AOC2 DGAT2 SLC17A2 ETNK2 GLDC ALDH3A2 SLC7A2 SULT2A1 IMPDH1 ATP2B2 GBE1 SETDB1 SLC5A7 SULT1A3 GAL3ST1 ACAD10 GPX8 MANBA ATP5MC2 ALG10 HMGCS2 PLA2G2E ACACA ALG5 SLC4A7 CHST4 ALPP SLC2A14 CA5B PLOD3 FAHD1 NAGS IDH3G PIK3CB NDUFA12 ALDOC ETFA GBA1 CYP4F8 GMPPA SLC2A9 FBP1 PPOX LTA4H AKR1C4 SLC16A10 ADHFE1 SLC23A1 SLC8A2 CYB5D1 AGMAT PRDX5 MTHFS RPE CYP2F1 GCAT FASN EXT2 CYP2D6 NDUFB3 PIK3R2 LDHAL6A ATP6V0A1 COQ3 PIGO SI GALNT12 PCK2 SLC12A6 GPX5 ATP5PD B4GALT7 UQCRH SLC25A5

Column: ncomms13041-s3.xlsx-THCA-Metabolic_Gene
Caption: Supplementary Data 2Differential gene expression analysis of metabolic genes between 20 different types of cancer and corresponding normal samples
Genes (1441): DPM1 ALOX15B CA5A IDUA HMGCLL1 B3GAT3 AMY2A GALNT12 SEPHS2 ACSL1 DLD ST6GAL1 CRAT CYP21A2 PCCA SPCS1 CDA PAH GALNT14 SLC6A6 GSS AK1 GNS CTPS1 VNN2 PIGG NADSYN1 NDUFA8 NME4 PIK3C2A PPAT BCAT2 NUDT5 MGST2 ACACA GPX6 ACO1 PLPP2 GMPPB ATP5ME PGLS SLC9A2 HK3 PTGDS TKTL2 DNMT3B ATP2B4 NME6 SLC46A1 AGPAT2 SUOX DGKQ CYP27A1 GPT SLC18A3 SUCLG2 SLC8A2 DGKB UXS1 HMOX1 SPTLC1 SLC38A5 FUT3 PIGL ATP6V1A BHMT2 ENTPD1 HEXA ALDH1A2 AGPAT3 PKM KMO SLC2A8 GNPAT KHK NDUFV2 BAAT SLC22A4 NT5C1B CDS2 MGLL SLC9A4 TM7SF2 ATP6V0A4 GRHPR CES2 MTMR3 SLC5A8 ECH1 CHAT MTHFS GSTZ1 THTPA MOGAT1 SLC25A11 COX5B LIPF ME1 GPX7 SLC19A3 GUK1 SLC26A2 MAN1C1 NDUFB8 CYP11B2 NDUFS2 ACAD11 CAT GGT1 SLC34A3 G6PC1 SLC16A1 PDE8A SLC1A6 UROC1 ARSB HEXB SLC24A4 MVK ALG5 SLC35B4 MGAT2 TECR AOC2 AK7 SLC1A1 COQ2 NDUFB4 SLC43A1 CHST11 ACOT8 AADAT NDUFS8 HCCS QDPR LTA4H GYS1 PDE8B GALNT1 ALAD SLC6A9 PNLIP QPRT SRM ATP6V1H DNMT3A ECHS1 ALG8 FH SLCO4A1 SLC27A4 ACSL4 GALNT7 SLC7A8 ADH4 SLC1A5 SLC36A1 AKR1B1 PIGX ST3GAL4 PRDX3 SLC35A3 MANBA GNE UQCRB GATM CPT1B TYMS PCYT2 GK3 NDUFS6 NDUFS7 MCEE LDHAL6B SDS SLC3A2 GLUL GCAT UCK2 SC5D PYGL PNLIPRP2 ADCY6 SLC9A7 SLC6A5 ADA ACLY LIPG MGAT5 PLCB1 TREH ALG10 ATP6V1B1 AGPAT1 AK3 ATP5PF UGT2B28 HS3ST2 TGDS CHDH GDA SLC5A12 SLC2A12 IDH2 CH25H CHSY1 UGT1A8 TXNRD1 PLCD3 CYP2C9 PLA2G7 ATP6V1G2 PLD2 FLAD1 MAOB COMT ADCY8 PDE6H SLC25A16 SLC6A3 HSD3B1 GUCY2F HMGCL PLA2G6 DHCR7 CYP2E1 PLCG1 NDUFA2 GFPT2 PLA2G2E ARG2 AKR1C4 AKR1C1 SLC5A2 CYP4A11 B3GNT4 AMD1 B3GNT5 A4GNT SLC32A1 SLC28A3 BPNT1 COASY PIK3CD ETFA HKDC1 NDUFC2 GPT2 AMPD1 SLC25A15 SDR16C5 SLC24A2 PLA2G2F HAL ACAT2 NDUFA9 SLC18A1 ALDH9A1 SLC17A4 ADSL AKR1D1 HAO2 SLC15A2 LIPC ACSL3 ALDOA SLC9A1 SPCS2 ACOT12 GOT2 GCNT3 CA14 CHST6 SLCO1B1 ALG12 SLC6A8 FADS1 OXCT1 PAFAH1B1 PCYT1B NDUFB5 GFUS ATP6V1C2 CSGALNACT2 CHKB GBE1 DOT1L ACSS1 ATP5F1C FTMT STS SCD ATP1B4 GALK2 SLC7A9 EXTL3 SLC25A13 ATP6V1E1 SLC20A1 CPS1 NDUFC1 PDXP UQCRFS1 SLC25A18 ATP1A4 LRAT COX6B2 NDUFA11 ADCY7 CYP24A1 HADHB COX8A ALDH4A1 DPYS INPP1 ADH1A NDUFAB1 PIGQ TKTL1 ALOX12B RPIA PDE6A CHIT1 ST6GALNAC2 PDE4A MGAM ENO3 GNPNAT1 PPOX GALNT8 GCNT4 SPHK2 NDUFA10 GSTM1 GMDS P4HA2 NDUFV1 SLC25A10 AMPD2 IREB2 CHST5 GAPDHS GLB1 ADSS2 NDUFB6 ST3GAL6 SLC14A1 CA9 UCP2 ALDH3B1 HSD17B3 CRLS1 PGAP1 ACOX3 DAO ADH1C SLC4A4 INPP4A AGPS NME1 SLC13A5 STARD3 RBKS AMDHD2 PYGM FUCA1 AMT PIK3CB HS3ST6 PPA2 PAFAH1B2 GUSB IMPA1 PCYT1A GK ACYP1 PLCD1 INPP5B ACAD10 ELOVL5 FOLR3 PIGZ LCAT ALDH7A1 GPI DGKI ATP1A1 FADS2 PIP5K1B SRD5A1 ALDH1A1 MGAT4B UQCRC1 PIK3CA GK2 SOAT1 TST PDE3B SLC4A1 PTGS2 PTDSS1 PIGB NDUFB1 SLC13A2 PIK3R5 MPI SLC37A4 ACAD9 SLC1A3 GAL3ST1 CA4 ELOVL7 NAGLU B3GAT1 SLC5A10 GGPS1 BLVRB TBXAS1 CERK COMTD1 SLC17A3 ASS1 ATP5MF CYP2C8 GYG2 SLC5A7 MIOX GLDC HAS1 ATP8A1 B3GALNT1 HS2ST1 PIK3R3 ITPKB PDHA2 HAS2 PTGES2 ENTPD6 ADH7 SLC17A6 ELOVL3 PFKP KYNU CKMT1B DNMT3L GPAM ENO1 ELOVL1 ASMT SULT1A2 UAP1L1 ACSM1 PSAT1 PRPS2 CHST7 COX6A2 UGT2B4 FTH1 CHST4 PI4K2A ATP4A HIBADH AADAC MAOA ABCC3 FUCA2 ALDH1B1 AOX1 ST6GALNAC5 DTYMK CKM CYP3A7 SLC5A9 NAGS TKT GMPS DCXR H6PD GPX3 GNPDA2 SLC25A14 ENTPD2 NUDT2 NT5C SLC27A3 FECH DGKH CYP7A1 DGKD IDH1 LPO SLC27A1 MAT2B SLC10A2 COX7C ACOX2 MMUT NME7 DPM3 HSD17B8 B3GALT4 ATP5PB PLOD2 SLC22A5 HSD17B1 PLA2G2A NDST1 ST3GAL1 HPGDS B4GALNT1 PLCE1 SLC14A2 GBA3 ACADS SLC9A3 MAN2B1 FAHD1 DBH INMT PPCS SYNJ2 RPE HMBS ACSL5 ABCB11 COX7A1 SLC6A14 CYP11B1 PLPP3 PLCB2 ACP1 HSD17B2 GCNT1 GALC COX6A1 ACY1 ACAT1 ACP2 SAT2 SLC26A7 NOS1 SETDB2 HNMT ECHDC2 LDHC SLC6A11 ALDH1A3 P4HB SLC6A12 CNDP1 TCIRG1 CA6 ENPP2 AMPD3 DCT MANSC1 SLCO3A1 RHAG FUT9 HSD17B12 FADS3 CYP11A1 HS3ST1 PIGM PIP5K1A GCNT2 MGAT1 XYLB GAA PIGP HSD3B7 ACYP2 TPO MGST3 PIGT PPA1 CYBRD1 SULT2B1 TK2 PIGO PGAM1 EXT1 PNMT CYP3A5 SLC13A3 UCK1 RHBG DUOX1 SGSH TPI1 NDUFS3 ATIC SLC1A2 HSD17B4 SLCO1C1 MAN1B1 SLC24A3 B3GALT5 PDHA1 DAD1 GMPPA EPX RRM2 GGH CYC1 HS6ST2 HAGH ALAS1 CA3 NME3 NAGK SLC25A19 PDHB GCLC PLPP1 ACACB PIGK ENTPD4 SI CA8 SYNJ1 CHST13 B3GNT7 CDIPT PFKFB3 CROT SLC6A13 HSD11B2 CA2 FTCD PDE5A PIGF SLC26A1 FCSK AACS ASL CYP17A1 SLC2A14 G6PC3 ADSS1 PC SLC22A3 ST8SIA1 GNPDA1 CHST2 GLS PTGES GUCY2C SLC4A3 PCK2 IMPDH1 RPN2 PTGR3 NDUFA13 HSD17B7 RDH16 NNT ASAH1 SLC25A12 CKB PIGW IDH3B SLC7A2 IDH3G CTPS2 NDUFS5 HPRT1 ELOVL2 SLC23A1 SLCO1B3 CS PLA2G10 SLC5A1 LPL PFKFB4 SUV39H1 OCRL RDH13 SLC2A3 SLC35B2 NDST2 XYLT2 GAPDH PFKM DUOX2 PDE7B ME2 PAPSS1 GLRX NDST4 GUCY2D FDPS FUT8 MDH2 QTGAL SLC12A3 CYP2C18 PRODH2 PLCL1 SLC18A2 SORD PMM1 HSD3B2 ADCY1 PRPS1L1 GAD1 HAO1 DDO GLA NMNAT3 ALPL TK1 SHMT2 HK2 KMT2C B3GNT3 SLC26A11 TALDO1 SLC2A10 COXFA4 CYP3A4 SLC38A3 CYP39A1 SLC25A2 ATP6V0C PANK3 ADCY10 PLOD1 NOS3 CERT1 PANK4 TRDMT1 SLC2A4 NPR1 PLCH2 OTC NSDHL ABCC1 SLC38A1 MAN2A1 SLC7A7 FAH PGAM2 UGT1A10 CAD ATP6V1B2 GPX4 ENTPD3 GCDH MOXD1 PGD NDUFB9 GPD2 NEU4 LDHB PIGC SLC5A6 NEU2 MAN1A1 PGM2 SLC4A7 PDE6B ALOX5 SLC19A1 ADH1B AGA SDHC GALNT5 GAD2 SGPL1 DGKG UMPS TH SLC16A3 SLC8A1 COX5A CYP2F1 AQP9 PLD1 MCAT SLC2A9 SULT1A1 HAAO VNN1 AGMAT ATP5MC2 SLC4A8 AICDA ETNK2 PIGN SLC1A4 SEPHS1 GALNT15 ADCY3 PDE3A SLC29A2 SLCO2A1 HAS3 PAFAH2 ADHFE1 GALE UQCRH SPTLC2 PIK3R1 NT5C2 ASPA PDE4B CA12 TPH2 GPAT4 GPX2 NADK PLCG2 SLC4A5 ATP6V1C1 PRODH GAMT ST3GAL2 SLC26A8 SLC6A1 PIK3C2B ALOX12 SLC26A6 SLC17A1 PYCR1 PANK1 PLPBP ATP1B1 PDE6G TPK1 IVD PHGDH B4GALT1 HGD PTGS1 PYCR2 HSD11B1 INPP5D BLVRA MTR SCP2 FPGT SOD3 B3GNT8 MAN2A2 SDHA FUT1 SLC17A7 BPGM SGPP1 BCAT1 PGM3 ABCA1 ETNPPL SLC26A4 NDUFS4 TDO2 NT5E DPYD ADCY4 SLC35D2 HS3ST5 UQCRC2 FPGS OXCT2 UST ATP1A3 UGCG SLC5A3 AASS SLC7A10 CSAD HMGCS2 SLC9A8 SUCLA2 ELOVL4 COX6C PHOSPHO1 BCKDHB UPP1 THNSL1 RDH14 ACO2 INPP4B EXTL1 SLC34A2 GALNS ABAT CYB5D1 PIK3C2G ALDH5A1 GUCY1B1 UGT2B7 GANC ACADSB MSMO1 RDH8 ATP6V0A1 SLC35C1 PIK3C3 ATP1A2 SLC28A2 PRDX1 SLC2A5 CPOX UROD B4GALT5 SLC25A27 DLST COX6B1 SLC16A8 ALDH1L1 SLC35A1 DGAT1 ATP1B2 ALDH6A1 ATP6V1G3 ATP5MG PXDNL SLC8A3 SLC25A5 SLC12A1 GALNT13 ALDH3A2 ST3GAL5 GLS2 AK2 AMY2B ATP5F1A SLC25A22 GCH1 PDE1C CYP2A13 DCK HAGHL B3GNT2 ALOX15 CPT1C ATP6V1E2 IPMK BHMT CYP4F8 EXT2 IDI1 PDE9A MGAT3 CLC ACADM GPX8 GALNT3 NAGA ATP2B1 HS3ST3A1 XDH FBP2 TMLHE DDOST ENGASE COX4I1 B3GNT6 ME3 SHMT1 GALNT11 ABCB4 MPST ACMSD PDE10A SLC4A10 SLC16A2 B3GALT6 SLC12A6 PIP5K1C GALNT6 ACOT2 SUCLG1 SLC33A1 NMNAT1 PDE4D DGKA HADHA NDUFB3 MLYCD HACD4 SLC7A3 CYP1A1 PLCB3 CKMT2 SLC2A6 PMM2 MVD PEMT PTGIS PLA2G2D BBOX1 IMPDH2 PISD CHST12 AQP8 PLCB4 GALT PLCH1 PAPSS2 SLC6A7 TUSC3 UPB1 HMGCS1 SULT1E1 NNMT ALG3 PDE1B ADCY2 GALNT9 CA5B ALDH3B2 SLC25A6 PNPO AHCY SLC10A1 SLC7A11 ATP5F1B RFK RDH5 GCLM PIK3CG EBP AGXT SLC17A2 ATP2B2 IDH3A PDE7A ESD TXNRD2 LALBA RENBP SMPD3 SLC12A2 PLCD4 NANS GCK SLC22A1 ATP4B ODC1 ELOVL6 SLC13A4 PIGA CYP51A1 NDUFB7 FOLR1 MCCC2 SLC3A1 SLC7A5 GNMT SLC43A2 ACOX1 ALPP PHYH DGAT2 PGS1 PRPS1 SLC2A11 PTDSS2 PLCZ1 ASNS TPH1 SLC26A3 SLC16A7 CTH CANT1 AGPAT4 NT5M ST3GAL3 UCP1 CYP19A1 SLC9A5 B4GALT3 ADCY5 SLC12A4 NDUFB10 NDUFA6 BCO1 SLC35A2 GLCE GLUD2 HACD3 AUH ST6GALNAC3 SLC12A7 MMAA SLC2A2 ALPG DNMT1 SLC19A2 MOGAT2 GYS2 PTEN HMOX2 CBR1 CMAS GBGT1 GALNT4 ABCC4 ALG6 SLC5A11 ATP1B3 ASRGL1 LCT COX7B AMACR ISYNA1 GLO1 SLC4A9 HS6ST3 UEVLD LDHA LDHD GYG1 ACAD8 PLOD3 C1GALT1 SLC2A1 CHST3 MTHFD2 SLC7A6 IDS ALDOC RDH10 UAP1 PIGH AKR7A2 DUT PKLR CA13 CYP2A6 ALDH18A1 HLCS PLA2G12A EHHADH BTD SCLY PGGHG PSPH ADCY9 UPP2 SLC25A4 UCP3 PAICS MTHFD1 LSS PLA2G1B SCD5 MAT1A MAT2A DGKE PRDX5 DPAGT1 DPYSL3 PLCXD2 PLA2G5 SLCO1A2 B4GALT2 PFKL SUV39H2 SPCS3 PDE2A BCKDHA CYP1A2 NME2 ENTPD5 PMVK DHFR PFKFB2 HDC PYGB SQLE ATP6V1F MTAP INPPL1 SLC25A3 ADH5 COX7A2L ECI1 TECRL DPM2 ITPKA AGPAT5 CEPT1 MDH1B CYP4F12 ATP5F1D PGM1 PRDX2 GALNT10 ATP5PD SRD5A2 SLC25A20 UROS LTC4S PIK3R2 CYP3A43 ETNK1 SLC20A2 ATP6V0D1 SLC12A5 ATP6V0D2 SETD7 ST6GALNAC1 ATP10A PFAS SMS ST6GALNAC6 A4GALT NDUFA1 SDHD NDUFA12 GUCY1A2 PDE6C PNPLA4 PDE6D SMOX DLAT SETDB1 SLC17A5 UGP2 DOLPP1 SLC16A10 AGL ITPKC GSR MAN2C1 G6PD SLC25A26 PPCDC HPD CBS PLA2G3 OPLAH MAN1A2 CHPF HACD1 ACHE CHKA SLC27A5 HCST SLC23A2 NPR2 HS3ST4 COQ3 KYAT1 OAT SLC2A7 CHIA NDUFA5 RDH11 ENPP1 NDUFA3 ABO RDH12 PDXK SLC34A1 LDHAL6A PYCR3 DGUOK CYP2C19 CD38 MGAT4A SDHB CPT1A GOT1 GART HIBCH PNLIPRP1 TYRP1 CYP46A1 IDI2 CHPF2 PCCB SLC1A7 GBA1 COX4I2 UQCRQ SLC25A21 SLC2A13 PXDN SLC6A4 FDFT1 DHCR24 CDO1 CYP1B1 NDUFB2 ALAS2 ARG1 ITPA TYR UQCR10 OGDH FADS6 PDE11A ATP5F1E ETFB AMY1A AOC3 GCSH SLC38A4 ADK GPAA1 SLC22A2 AGXT2 UGDH APRT IMPA2 ARSA PFKFB1 ETFDH FASN CHST1 PCBD1 ATP5MC1 GLUD1 PIPOX NDUFV3 INPP5A CYP4F2 MTHFR CYP2D6 FBP1 CA7 BDH1 TAT CA1 SLC4A2 HACD2 CYP4F3 NEU1 SPR COQ7 COX7A2 PDHX G6PC2 SLC26A9 SLC24A1 AK5 SLC13A1 HS6ST1 MPO B3GAT2 NMNAT2 ACSS2 ST8SIA5 SOD2 EXTL2 ALDH3A1 SOD1 DBT HMGCR CPT2 GPD1 PIGS PGK2 SLC25A1 ENO2 CLYBL SLC6A2 COQ6 NDUFA7 DMGDH GALK1 PTS NDST3 SLC29A1 DGKZ GUCY1A1 PIGV XYLT1 ALG2 PDE1A LGALS13 MOGS GLRX2 SULT2A1 GMPR2 SARDH HK1 B4GALT7 PLA2G4A SLC27A2 SULT1A3 ATP6V1G1 SLC5A5 PAFAH1B3 SLC38A2 ALPI NUDT9 ACAA1 MCCC1 GMPR ATP6V0A2 CDS1 HS3ST3B1 SLC7A1 GFPT1 GPX5 INPP5E DCTD ACY3 PRDX6 PDE4C ATP6V1D NDUFS1 SLC17A8 PANK2 COX8C RRM1 ATP6V0B CHSY3 GALNT2 COX7B2 ALG1 SLC35D1 AKR1A1 ATP5MC3 ALDOB ENPP3 ALDH2 SLC29A3 PCK1 AHCYL1 DHODH ATP2B3 CHPT1 SLC28A1 GPX1 P4HA1 AHCYL2 PGK1 ADH6 DDC MDH1 RPN1 DPYSL2 CSGALNACT1 SLCO2B1
